Gene lists read by software from the paper's tables and supplementary files (Rummagene). Names were converted to human gene symbols, whatever the organism studied; row order is not kept.

Genes (41): KDM2A SIRT1 KDM5B KDM6A RCOR3 SIRT4 KDM3A HDAC6 HDAC9 KDM3B KDM7A HDAC1 KDM8 SIRT5 KDM4D JMJD1C HDAC3 HDAC11 KDM4E HDAC7 KDM4A HDAC5 SIRT6 KDM1B KDM6B KDM5C KDM2B HDAC2 KDM4B SIRT7 HDAC8 KDM4C HDAC10 SIRT3 KDM5A PRDM2 RCOR1 SIRT2 RCOR2 HDAC4 KDM5D
Column: Table_1.docx-8-Gene
Caption: and completed the questionnaires collecting information about previous and life histories as shown in **Supplementary Materials 1**  Click here for additional data file

Paper: PMC9619065
